Paper: PMC5993996
Gene lists read by software from the paper's tables and supplementary files (Rummagene). Names were converted to human gene symbols, whatever the organism studied; row order is not kept.

Column: 13075_2018_Article_1618.nxml--Gene_symbol
Caption: blood mononuclear cells (PBMCs) of patients with SLE compared to healthy controls (HC) (Table **1**)  Differently expressed circRNAs in PBMCs from patients with SLE compared to healthy controlsPNKPDNMT3BZNF148ATAD3AERBB2FAM53BSDF4STX18ZNF609DYNC2H1SMG5DHX34CDC27ARID1AEIF3DADPGKTRMT2BMED13LNUDT4NUP160IBTKRACGAP1ATL3POLA2SUCLG2
Genes (25): ADPGK, ARID1A, ATAD3A, ATL3, CDC27, DHX34, DNMT3B, DYNC2H1, EIF3D, ERBB2, FAM53B, IBTK, MED13L, NUDT4, NUP160, PNKP, POLA2, RACGAP1, SDF4, SMG5, STX18, SUCLG2, TRMT2B, ZNF148, ZNF609
